Paper: PMC12798084
Source: Rummagene, which extracts columns of genes from supplementary tables. Genes are given as human symbols even where the study used another organism, and not in the table's order.

Column: 12967_2025_7456_MOESM7_ESM.xlsx-Sheet1-Gene
Genes (62): ABCA5, ACADL, ADH1C, ANKZF1, ANXA2, APOE, ARHGAP18, ARRB2, BMF, CACNA2D4, CAMK2A, CITED2, CRTC1, DCBLD1, DLAT, DPYD, ENO3, FABP5, FDPS, FGF17, GALNT10, GART, GPD2, GSK3B, HMGCS2, IL20RB, INPP4B, IP6K1, JMJD6, KLHDC7B, KLHL32, LDHA, LIAS, LIPT1, MET, MICAL1, MOAP1, MTAP, MTHFD1, MTX2, NDST1, NPC1L1, NPPA, OAS2, OASL, P4HB, PLAU, PMAIP1, PPARGC1A, PRKAB2, RAP1GAP, SLC25A27, SLC2A8, SOD2, STS, SULF2, TES, THEM4, TNFSF10, TSPYL4, UNC13B, WFIKKN1
